Gene lists read by software from the paper's tables and supplementary files (Rummagene). Names were converted to human gene symbols, whatever the organism studied; row order is not kept.

Genes (10): IFIH1, IFNE, INSIG1, NFATC2, PARP9, SREBF1, STAT1, TGM2, TLR3, USP18
Column: 1471-2164-14-480.pdf-7-Upstream

Paper: PMC3776436
